Paper: PMC6185938 (part 3 of 4)
Source: Rummagene, which extracts columns of genes from supplementary tables. Genes are given as human symbols even where the study used another organism, and not in the table's order.

Column: 41467_2018_6448_MOESM6_ESM.xlsx-iPSC-Unnamed_1
Caption: retained introns, alternative 5′ and 3′ splice sites, and mutually exclusive exons; Supplementary Data **4**  Supplementary Data 4
Genes (1333): ABCB7 ABCB8 ABCC10 ABI1 ABLIM1 ABTB1 ACACB ACAD11 ACAP1 ACAP2 ACIN1 ACOT8 ACOX3 ACOXL ACP5 ACSL3 ADAM15 ADAM23 ADAM8 ADAMTS13 ADAMTS16 ADARB1 ADCY3 ADCY6 ADCYAP1R1 ADGRB2 ADGRE2 ADGRG2 ADGRG5 ADGRG6 ADGRL1 ADGRL3 ADORA1 ADPGK AGAP1 AGER AGRN AIFM2 AKAP8L AKR1A1 ALAS1 ALDH16A1 ALDH3A2 ALG13 ALKBH2 ALKBH3 ALKBH8 ALS2CL AMACR AMIGO2 AMOTL1 AMPD2 AMPD3 ANAPC11 ANAPC4 ANGEL2 ANK1 ANK2 ANK3 ANKLE2 ANKRD10 ANKRD11 ANKRD17 ANKRD54 ANKS3 ANKS6 ANO1 ANO7 ANO9 AP1G2 AP2A2 AP3D1 AP3M1 AP4B1 APBB1 APBB2 APIP APLP1 APTX ARF3 ARFGAP1 ARHGAP17 ARHGAP23 ARHGEF1 ARHGEF18 ARHGEF2 ARID4B ARIH2 ARL16 ARL4A ARL6 ARMC10 ARMCX2 ARMCX4 ARPC1B ARRDC1 ARSK ASAH1 ASAP1 ASB1 ASB8 ASCC2 ASIC3 ASPG ASTN2 ASXL1 ATG16L2 ATG9A ATOSB ATP11A ATP2C1 ATP5MC1 ATP5MG ATP6V0A1 ATP8A1 ATP9B ATRNL1 ATXN2L ATXN3 AUP1 AURKA AUTS2 B3GALNT1 B3GALNT2 B4GALT4 BACE2 BAG6 BANP BARD1 BAZ1A BBS1 BBS4 BCAS3 BCAT2 BCKDK BCL2L12 BCL2L13 BCLAF1 BDH2 BHLHE40 BICDL1 BIN1 BMAL1 BMAL2 BNC2 BOC BOD1L1 BPHL BPTF BRAT1 BRCA1 BRD8 BRD9 BRPF1 BRSK2 C14orf93 C1orf52 C3orf18 C8orf58 CACNA1A CACNA2D1 CACTIN CADM1 CADPS2 CALML4 CAMKV CAMTA1 CAMTA2 CAP1 CAPN11 CAPN13 CAPN7 CARD8 CARM1 CARMIL3 CASK CASP2 CAST CASTOR1 CBLB CCDC138 CCDC142 CCDC150 CCDC157 CCDC163 CCDC169 CCDC24 CCDC63 CCDC66 CCDC74A CCDC78 CCDC91 CCHCR1 CCNK CCNL2 CCNQ CCNYL1 CCP110 CD151 CD46 CD72 CD99L2 CDA CDADC1 CDC45 CDCA3 CDHR3 CDK10 CDK11A CDK11B CDK16 CDK5RAP1 CDK5RAP3 CDK8 CDO1 CENPT CENPV CEP126 CEP192 CEP250 CEP350 CEP43 CEP44 CEP63 CFAP410 CFAP68 CFAP69 CFL2 CGREF1 CHCHD10 CHD3 CHD9 CHFR CHID1 CHKB CHN1 CIB2 CIMIP2B CIZ1 CLASP1 CLK1 CLK3 CLN3 CLPSL2 CLSTN1 CLTCL1 CMC1 CMTM4 CNDP2 CNOT2 COA8 COBLL1 COL13A1 COL25A1 COMMD4 COPS5 COX20 CPLANE1 CPNE1 CPNE7 CPSF1 CPT1C CPZ CRAMP1 CRAT CREM CROCC CRTC2 CSNK1G3 CTBP2 CTC1 CTTN CUZD1 CWC25 CWF19L1 CXXC5 CYB5R5 CYLD CYTH1 DAG1 DALRD3 DBF4B DCAF4 DCAF8 DCLRE1C DCUN1D2 DCUN1D4 DCX DCXR DDHD2 DDT DDX11 DDX47 DDX55 DECR2 DEF8 DEMA1 DENND1B DENND2B DENND4A DEPDC4 DERL2 DGCR8 DGKZ DGLUCY DHDDS DHRS1 DHRS12 DHRS4L2 DHX33 DHX34 DIS3L DLG4 DLGAP5 DMKN DMTF1 DNAAF4 DNAJB12 DNAJB5 DNAJC12 DNAJC21 DNASE1 DOCK9 DPH7 DPP7 DPP8 DPP9 DPY19L3 DRAM2 DRC4 DRG2 DSC2 DST DTNA DTWD1 DTX2 DUS2 DVL1 DYRK1A DZANK1 ECHDC2 ECT2 EDRF1 EEF1AKMT2 EEF1D EEF2KMT EFCAB14 EFNA5 EFR3A EFS EHMT1 EIF2AK4 ELMO2 ELMOD3 EME1 EME2 EMID1 EML2 EML4 EMSY ENOSF1 ENPP5 ENSA ENTPD4 ENTR1 EPN3 ERBIN ERCC6L2 ERICH5 ERMARD ERN2 ETFRF1 EWSR1 EXOC1 EXOC6B EXOC7 EXOSC9 EXTL3 EZH2 F3 FAABTP FAH FAHD2B FAM111A FAM114A2 FAM131B FAM13A FAM13B FAM193B FAM219B FAM227B FAM76B FANCA FANCI FANCM FASTKD1 FBLIM1 FBXO44 FBXW11 FCGRT FCHO1 FCHSD2 FCSK FDXR FGFR1 FGFR2 FHIP2B FHOD3 FIGNL1 FIP1L1 FIRRM FKBP7 FLII FLT4 FLVCR2 FMNL1 FOXP1 FRMD8 FRYL FUZ FYN G3BP2 GABBR1 GAK GALC GALE GALNS GALT GAPVD1 GARIN1B GBGT1 GCFC2 GGA1 GGCX GGT1 GIGYF2 GINS3 GK GLMP GNE GNPDA2 GOPC GPATCH2 GPATCH4 GPATCH8 GPBP1L1 GPM6A GPS1 GRAMD2B GRB10 GRIN1 GRM4 GSDMB GSE1 GSTO2 GTF2H1 GTF2I GTF2IRD1 GTF3C5 GTPBP10 GUK1 HACE1 HAGH HARS2 HDAC10 HDAC2 HDAC6 HDAC7 HDAC8 HDHD2 HDX HELB HERC4 HIPK3 HIVEP1 HLA-A HLA-C HLA-DOA HLCS HMBS HMGB1 HMGN1 HMGN2 HMSD HNRNPC HNRNPM HOMER2 HOOK2 HP1BP3 HPS1 HPS5 HSD11B1L HSD17B6 HTR7 HTRA2 HYAL2 HYAL3 HYCC2 HYI IDH3A IDH3B IFT140 IFT20 IFT80 IFT88 IFTAP IKBIP IKZF2 IL17RE IL32 ILK IMP4 INPP5J INPP5K INTS11 INTS14 INTS4 INTS6L IP6K2 IQCE IQSEC2 IRAK4 IRF3 ISCU ITGA2 ITGA2B ITGA7 ITPRIPL1 ITSN1 IVD JADE2 KALRN KATNIP KAZN KBTBD8 KCNAB2 KCTD13 KCTD15 KCTD9 KDM4C KDM6A KIAA0408 KIAA0586 KIF13A KIF16B KIF21A KIF23 KIF3A KIF9 KIFC3 KLC1 KLHDC10 KLHDC4 KLHL24 KLHL3 KLHL42 KLK8 KMT2A KPNA5 KRABD3 KRIT1 KTN1 L3HYPDH LARP4 LAS1L LCOR LDAF1 LDAH LDLRAD3 LEMD1 LENG8 LGI4 LHPP LIME1 LIN37 LIN9 LINS1 LIPT1 LLGL2 LMCD1 LPAR4 LPIN3 LPP LRIF1 LRR1 LRRC27 LRRC37B LRRC42 LRRC75A LRRCC1 LRRFIP1 LRRFIP2 LTBP3 LTBP4 LUC7L LUZP1 LYPLAL1 LYRM1 M1AP MAGI1 MAN2C1 MAP1LC3A MAP2K4 MAP3K10 MAP3K12 MAP3K3 MAP3K7 MAP4K4 MAP7D1 MAP7D2 MAPK15 MAPK7 MARCHF2 MARS1 MASP1 MATK MATR3 MBNL1 MCAT MCOLN1 ME3 MEAK7 MECR MED24 MED31 MEGF6 MERTK METTL23 METTL26 MFSD1 MIB2 MICAL3 MICU3 MIER2 MIGA1 MIOS MIPOL1 MLH3 MLKL MLLT10 MLST8 MON2 MPHOSPH9 MPP1 MPPE1 MPV17L MRPL11 MRPL52 MRPL55 MRPS18C MRPS22 MRPS28 MSANTD3 MST1R MTERF2 MTERF4 MTF2 MTHFSD MTMR11 MTMR12 MTMR2 MTMR3 MTO1 MTX3 MUC1 MUS81 MUTYH MVD MVK MX1 MXRA8 MYBL1 MYEF2 MYH14 MYL7 MYO1B MYO5C MYO6 MYO9A MYRF N4BP2 N4BP2L2 NABP1 NABP2 NADK NAP1L4 NBEA NBPF12 NCOA1 NCOA2 NCOA6 NCOA7 NCOR1 NDRG2 NDUFB2 NDUFS5 NEB NECAB2 NEIL1 NEK9 NEMP1 NEMP2 NEU3 NEURL4 NF1 NFATC3 NFATC4 NFE2L1 NFKB2 NFRKB NFYC NICN1 NINL NIPA1 NKAIN4 NKAPD1 NKIRAS2 NKTR NOAZFP NOC2L NOD1 NOL8 NOP2 NOTCH3 NPHP3 NPL NPRL3 NQO2 NR1H3 NRIP1 NSD2 NSMCE2 NSMF NSRP1 NSUN3 NT5DC3 NTPCR NUBP2 NUDT13 NUDT17 NUDT4 NUDT7 NUMA1 NUP42 NUP50 NUSAP1 OCEL1 ODF2 ODF2L OGFOD2 OGFOD3 OGG1 ORAI2 OSBP2 OSBPL5 OSBPL7 OSBPL8 OXR1 P2RX5 P3H3 P4HA2 PAAF1 PABPC1L PACRGL PAK3 PALB2 PALLD PALM2AKAP2 PAPLN PAQR5 PARD3 PARPBP PATJ PBRM1 PBX1 PBX4 PCGF3 PCM1 PCMTD1 PCSK4 PCSK6 PDE8A PDE9A PDLIM4 PDXK PEAK1 PELI3 PER3 PEX11A PEX26 PGAP1 PGAP2 PGF PGGHG PGS1 PHACTR2 PHB2 PHF3 PHKA1 PHKB PHYHD1 PIDD1 PIGA PIGG PIGH PIGN PIGQ PIGT PIK3CB PILRB PIP4K2C PKD1 PLA2G12A PLA2G6 PLAU PLD2 PLD3 PLEC PLEKHA4 PLEKHA7 PLPPR2 PLPPR4 PLSCR3 PLXNB1 PNCK POC5 POLE2 POLK POLM POLR3GL POLR3H POMT1 POMZP3 PON2 PORCN POU2F2 PPFIA1 PPIP5K1 PPIP5K2 PPP1R12A PPP2R2D PPP4R1 PPP4R3B PRDM2 PRDM5 PRELID2 PREPL PRKCD PRKX PRMT2 PRMT7 PROCA1 PROM2 PROSER3 PRPF31 PRR14 PRR4 PRRC2C PRUNE1 PTK2 PTPMT1 PTPN4 PUM1 PUS7L PXMP2 PXN PXYLP1 QARS1 QTRT2 R3HDM2 RAB11FIP1 RAB11FIP5 RAB5IF RABGAP1L RABGGTA RABL2A RAD51 RAD51AP1 RAD51D RAD52 RAD54B RAD9A RAI14 RALGAPB RALGPS1 RAN RANBP17 RANBP3 RAP1B RAPGEF3 RASAL1 RASGEF1B RAVER2 RBFOX2 RBFOX3 RBIS RBM23 RBM25 RBM33 RBM39 RBM41 RBM6 RBMS1 RBMX RCC1 RCE1 RCOR3 RDM1 RECQL RECQL4 RELA REPIN1 RERE REV1 REXO5 RFC5 RFFL RFX5 RGL3 RHBDD2 RHBDF2 RHBG RHNO1 RHOT1 RHOT2 RIC3 RIMKLB RNF123 RNF14 RNF175 RNF182 RNF212 RNF214 RNF216 RNF220 RNFT1 RNH1 RNMT RO60 ROBO1 ROBO2 ROBO3 RPAIN RPE RPF2 RPGRIP1L RPP21 RPP40 RPS15 RPS6KA4 RSPO4 RSRP1 RTCA RTRAF RUBCN RUBCNL RUNX1T1 RWDD3 SACS SAFB2 SALL3 SAMD10 SAMD4A SAT2 SAXO4 SAXO6 SCAF8 SCAMP5 SCARF2 SCMH1 SCN9A SCRIB SDHC SEC14L1 SEC14L2 SEC16A SEMA3B SEMA4B SEMA4D SEMA5B SEMA6D SENP7 SEPSECS SEPTIN2 SEPTIN3 SEPTIN4 SEPTIN9 SERF2 SERGEF SETD4 SETD5 SF1 SFMBT1 SFXN4 SGCB SGO1 SGSM2 SGSM3 SH3GL3 SH3YL1 SHKBP1 SHPRH SIDT2 SIGIRR SIMC1 SIRAL1 SIRT6 SIRT7 SLC15A4 SLC17A9 SLC25A12 SLC25A16 SLC25A19 SLC27A1 SLC2A11 SLC2A6 SLC35D4 SLC37A3 SLC37A4 SLC38A10 SLC38A6 SLC39A4 SLC41A3 SLC43A3 SLC66A1 SLC66A3 SLC6A9 SLC7A10 SLC9A5 SLC9B2 SLFN13 SLTM SLU7 SMAD2 SMARCC2 SMG7 SMPDL3A SMTN SMUG1 SNAP47 SNRPN SNUPN SNX11 SNX16 SNX17 SNX25 SORBS2 SP110 SP3 SPATA20 SPATS2L SPECC1L SPIDR SPOP SPP1 SPTAN1 SRC SREK1IP1 SRRM1 SRRM2 SRRM3 SRSF5 SSBP4 ST3GAL2 ST6GALNAC4 STAG2 STARD3 STARD4 STARD5 STAT2 STAT5A STAT6 STAU2 STIL STK36 STOX2 STPG1 STRADA STRBP STUB1 STX16 STXBP4 SUCO SUGP2 SUPT20H SVOPL SYNGAP1 SYNRG SYT14 SYVN1 TAF1C TAF2 TANGO2 TAPT1 TARBP2 TATDN3 TBC1D23 TBC1D25 TBC1D31 TBC1D5 TBCEL TBCK TBL1XR1 TCEAL4 TCEAL8 TCERG1 TCF12 TCF3 TCF7 TCF7L2 TDRKH TEDC1 TEDC2 TERF2 TESC TESMIN TEX15 TEX264 TFIP11 TFR2 THAP3 THAP5 THAP8 THBS3 THOC5 THRA THTPA TIAL1 TIMM23B TLCD3A TLK2 TM2D1 TMCC1 TMEM106C TMEM116 TMEM138 TMEM143 TMEM182 TMEM231 TMEM248 TMEM259 TMEM260 TMEM263 TMEM33 TMEM41B TMEM50B TMEM52 TMEM91 TMUB2 TNC TNFRSF1A TNFRSF25 TNIK TNRC6A TOP1MT TOP3B TOP6BL TOR1AIP1 TP53BP1 TPGS2 TPM1 TPT1 TRA2A TRAF3 TRAIP TRAPPC6A TRDMT1 TRERF1 TRIM16 TRIM26 TRIM33 TRIM39 TRIM45 TRIM46 TRIM6 TRMT1 TRMT11 TRMT2B TRMU TRO TRPM4 TSEN2 TSGA10 TSLIG1 TSLIG2 TSPAN18 TSPAN9 TSPOAP1 TTC23 TTC31 TTC39A TTLL1 TTLL3 TUBD1 TUBGCP5 TUBGCP6 TUSC3 TVP23A TXNRD2 U2AF1L4 UBE2D3 UBE2I UBE2J2 UBE3A UBP1 UBXN11 UCKL1 UFD1 UGP2 ULK3 UNC5A UNKL UPF3A UPF3B UPRT UQCRC2 USHBP1 USP14 USP28 USP3 USP35 USP37 USP54 VAMP4 VASH2 VEZT VPS33B VSTM2L VTI1A VWDE WARS1 WASHC2A WBP1 WDHD1 WDR20 WDR27 WDR45 WDR54 WDR55 WDR73 WDR81 WDR90 WNK1 WSB1 XBP1 XIAP XPNPEP3 XRCC4 XRN1 YBEY YIPF1 YJEFN3 YPEL5 YTHDF3 YY1AP1 ZBTB21 ZBTB38 ZBTB43 ZC3H14 ZCCHC8 ZDHHC20 ZDHHC21 ZDHHC4 ZFAND4 ZFAND6 ZFR2 ZFX ZFYVE19 ZFYVE27 ZGPAT ZKSCAN5 ZMIZ2 ZMYM1 ZNF133 ZNF138 ZNF142 ZNF154 ZNF155 ZNF195 ZNF202 ZNF207 ZNF232 ZNF250 ZNF256 ZNF263 ZNF276 ZNF283 ZNF285 ZNF300 ZNF34 ZNF343 ZNF345 ZNF383 ZNF415 ZNF419 ZNF462 ZNF468 ZNF473 ZNF507 ZNF530 ZNF532 ZNF548 ZNF551 ZNF559-ZNF177 ZNF562 ZNF595 ZNF618 ZNF619 ZNF655 ZNF664 ZNF678 ZNF691 ZNF7 ZNF708 ZNF71 ZNF711 ZNF75A ZNF764 ZNF780A ZNF808 ZNF860 ZNF875 ZNF880 ZNG1A ZNG1B ZSCAN18 ZSCAN2 ZSCAN21 ZSCAN23 ZSCAN30 ZSCAN31 ZSWIM7 ZSWIM8

Column: 41467_2018_6448_MOESM6_ESM.xlsx-iPSC-Unnamed_2
Caption: retained introns, alternative 5′ and 3′ splice sites, and mutually exclusive exons; Supplementary Data **4**  Supplementary Data 4
Genes (1332): ABCB7 ABCB8 ABCC10 ABI1 ABLIM1 ABTB1 ACACB ACAD11 ACAP1 ACAP2 ACIN1 ACOT8 ACOX3 ACOXL ACP5 ACSL3 ADAM15 ADAM23 ADAM8 ADAMTS13 ADAMTS16 ADARB1 ADCY3 ADCY6 ADCYAP1R1 ADGRB2 ADGRE2 ADGRG2 ADGRG5 ADGRG6 ADGRL1 ADGRL3 ADORA1 ADPGK AGAP1 AGER AGRN AIFM2 AKAP8L AKR1A1 ALAS1 ALDH16A1 ALDH3A2 ALG13 ALKBH2 ALKBH3 ALKBH8 ALS2CL AMACR AMIGO2 AMOTL1 AMPD2 AMPD3 ANAPC11 ANAPC4 ANGEL2 ANK1 ANK2 ANK3 ANKLE2 ANKRD10 ANKRD11 ANKRD17 ANKRD54 ANKS3 ANKS6 ANO1 ANO7 ANO9 AP1G2 AP2A2 AP3D1 AP3M1 AP4B1 APBB1 APBB2 APIP APLP1 APTX ARF3 ARFGAP1 ARHGAP17 ARHGAP23 ARHGEF1 ARHGEF18 ARHGEF2 ARID4B ARIH2 ARL16 ARL4A ARL6 ARMC10 ARMCX2 ARMCX4 ARMCX5-GPRASP2 ARPC1B ARRDC1 ARSK ASAH1 ASAP1 ASB1 ASB8 ASCC2 ASIC3 ASPG ASTN2 ASXL1 ATG16L2 ATG9A ATOSB ATP11A ATP2C1 ATP5MC1 ATP5MG ATP6V0A1 ATP8A1 ATP9B ATRNL1 ATXN2L ATXN3 AUP1 AURKA AUTS2 B3GALNT1 B3GALNT2 B4GALT4 BACE2 BAG6 BANP BARD1 BAZ1A BBS1 BBS4 BCAS3 BCAT2 BCKDK BCL2L12 BCL2L13 BCLAF1 BDH2 BHLHE40 BICDL1 BIN1 BMAL1 BMAL2 BNC2 BOC BOD1L1 BPHL BPTF BRAT1 BRCA1 BRD8 BRD9 BRPF1 BRSK2 C14orf93 C1orf52 C3orf18 C8orf58 CACNA1A CACNA2D1 CACTIN CADM1 CADPS2 CALML4 CAMKV CAMTA1 CAMTA2 CAP1 CAPN11 CAPN13 CAPN7 CARD8 CARM1 CARMIL3 CASK CASP2 CAST CASTOR1 CBLB CCDC138 CCDC142 CCDC150 CCDC157 CCDC163 CCDC169 CCDC24 CCDC63 CCDC66 CCDC74A CCDC78 CCDC91 CCHCR1 CCNK CCNL2 CCNQ CCNYL1 CCP110 CD151 CD46 CD72 CD99L2 CDA CDADC1 CDC45 CDCA3 CDHR3 CDK10 CDK11A CDK11B CDK16 CDK5RAP1 CDK5RAP3 CDK8 CDO1 CENPT CENPV CEP126 CEP192 CEP250 CEP350 CEP43 CEP44 CEP63 CFAP410 CFAP68 CFAP69 CFL2 CGREF1 CHCHD10 CHD3 CHD9 CHFR CHID1 CHKB CHN1 CIB2 CIMIP2B CIZ1 CLASP1 CLK1 CLK3 CLN3 CLPSL2 CLSTN1 CLTCL1 CMC1 CMTM4 CNDP2 CNOT2 COA8 COBLL1 COL13A1 COL25A1 COMMD4 COPS5 COX20 CPLANE1 CPNE1 CPNE7 CPSF1 CPT1C CPZ CRAMP1 CRAT CREM CROCC CRTC2 CSNK1G3 CTBP2 CTC1 CTTN CUZD1 CWC25 CWF19L1 CXXC5 CYB5R5 CYLD CYTH1 DAG1 DALRD3 DBF4B DCAF4 DCAF8 DCLRE1C DCUN1D2 DCUN1D4 DCX DCXR DDHD2 DDT DDX11 DDX47 DDX55 DECR2 DEF8 DEMA1 DENND1B DENND2B DENND4A DEPDC4 DERL2 DGCR8 DGKZ DGLUCY DHDDS DHRS1 DHRS12 DHRS4L2 DHX33 DHX34 DIS3L DLG4 DLGAP5 DMKN DMTF1 DNAAF4 DNAJB12 DNAJB5 DNAJC12 DNAJC21 DNASE1 DOCK9 DPH7 DPP7 DPP8 DPP9 DPY19L3 DRAM2 DRC4 DRG2 DSC2 DST DTNA DTWD1 DTX2 DUS2 DVL1 DYRK1A DZANK1 ECHDC2 ECT2 EDRF1 EEF1AKMT2 EEF1D EEF2KMT EFCAB14 EFNA5 EFR3A EFS EHMT1 EIF2AK4 ELMO2 ELMOD3 EME1 EME2 EMID1 EML2 EML4 EMSY ENOSF1 ENPP5 ENSA ENTPD4 ENTR1 EPN3 ERBIN ERCC6L2 ERICH5 ERMARD ERN2 ETFRF1 EWSR1 EXOC1 EXOC6B EXOC7 EXOSC9 EXTL3 EZH2 F3 FAABTP FAH FAHD2B FAM111A FAM114A2 FAM131B FAM13A FAM13B FAM193B FAM219B FAM227B FAM76B FANCA FANCI FANCM FASTKD1 FBLIM1 FBXO44 FBXW11 FCGRT FCHO1 FCHSD2 FCSK FDXR FGFR1 FGFR2 FHIP2B FHOD3 FIGNL1 FIP1L1 FIRRM FKBP7 FLII FLT4 FLVCR2 FMNL1 FOXP1 FRMD8 FRYL FUZ FYN G3BP2 GABBR1 GAK GALC GALE GALNS GALT GAPVD1 GARIN1B GBGT1 GCFC2 GGA1 GGCX GGT1 GIGYF2 GINS3 GK GLMP GNE GNPDA2 GOPC GPATCH2 GPATCH4 GPATCH8 GPBP1L1 GPM6A GPS1 GRAMD2B GRB10 GRIN1 GRM4 GSDMB GSE1 GSTO2 GTF2H1 GTF2I GTF2IRD1 GTF3C5 GTPBP10 GUK1 HACE1 HAGH HARS2 HDAC10 HDAC2 HDAC6 HDAC7 HDAC8 HDHD2 HDX HELB HERC4 HIPK3 HIVEP1 HLA-A HLA-C HLA-DOA HLCS HMBS HMGB1 HMGN1 HMGN2 HMSD HNRNPC HNRNPM HOMER2 HOOK2 HP1BP3 HPS1 HPS5 HSD11B1L HSD17B6 HTR7 HTRA2 HYAL2 HYAL3 HYCC2 HYI IDH3A IDH3B IFT140 IFT20 IFT80 IFT88 IFTAP IKBIP IKZF2 IL17RE IL32 ILK IMP4 INPP5J INPP5K INTS11 INTS14 INTS4 INTS6L IP6K2 IQCE IQSEC2 IRAK4 IRF3 ISCU ITGA2 ITGA2B ITGA7 ITPRIPL1 ITSN1 IVD JADE2 KALRN KATNIP KAZN KBTBD8 KCNAB2 KCTD13 KCTD15 KCTD9 KDM4C KDM6A KIAA0408 KIAA0586 KIF13A KIF16B KIF21A KIF23 KIF3A KIF9 KIFC3 KLC1 KLHDC10 KLHDC4 KLHL23 KLHL24 KLHL3 KLHL42 KLK8 KMT2A KPNA5 KRABD3 KRIT1 KTN1 L3HYPDH LARP4 LAS1L LCOR LDAF1 LDAH LDLRAD3 LEMD1 LENG8 LGI4 LHPP LIME1 LIN37 LIN9 LINS1 LIPT1 LLGL2 LMCD1 LPAR4 LPIN3 LPP LRIF1 LRR1 LRRC27 LRRC37B LRRC42 LRRC75A LRRCC1 LRRFIP1 LRRFIP2 LTBP3 LTBP4 LUC7L LUZP1 LYPLAL1 LYRM1 M1AP MAGI1 MAN2C1 MAP1LC3A MAP2K4 MAP3K10 MAP3K12 MAP3K3 MAP3K7 MAP4K4 MAP7D1 MAP7D2 MAPK15 MAPK7 MASP1 MATK MATR3 MBNL1 MCAT MCOLN1 ME3 MEAK7 MECR MED24 MED31 MEGF6 MERTK METTL23 METTL26 MFSD1 MIB2 MICAL3 MICU3 MIER2 MIGA1 MIOS MIPOL1 MLH3 MLKL MLLT10 MLST8 MON2 MPHOSPH9 MPP1 MPPE1 MPV17L MRPL11 MRPL52 MRPL55 MRPS18C MRPS22 MRPS28 MSANTD3 MST1R MTERF2 MTERF4 MTF2 MTHFSD MTMR11 MTMR12 MTMR2 MTMR3 MTO1 MTX3 MUC1 MUS81 MUTYH MVD MVK MX1 MXRA8 MYBL1 MYEF2 MYH14 MYL7 MYO1B MYO5C MYO6 MYO9A MYRF N4BP2 N4BP2L2 NABP1 NABP2 NADK NAP1L4 NBEA NBPF12 NCOA1 NCOA2 NCOA6 NCOA7 NCOR1 NDRG2 NDUFB2 NDUFS5 NEB NECAB2 NEIL1 NEK9 NEMP1 NEMP2 NEU3 NEURL4 NF1 NFATC3 NFATC4 NFE2L1 NFKB2 NFRKB NFYC NICN1 NINL NIPA1 NKAIN4 NKAPD1 NKIRAS2 NKTR NOAZFP NOC2L NOD1 NOL8 NOMO2 NOP2 NOTCH3 NPHP3 NPL NPRL3 NQO2 NR1H3 NRIP1 NSD2 NSMCE2 NSMF NSRP1 NSUN3 NT5DC3 NTPCR NUBP2 NUDT13 NUDT17 NUDT4 NUDT7 NUMA1 NUP42 NUP50 NUSAP1 OCEL1 ODF2 ODF2L OGFOD2 OGFOD3 OGG1 ORAI2 OSBP2 OSBPL5 OSBPL7 OSBPL8 OXR1 P2RX5 P3H3 P4HA2 PAAF1 PABPC1L PACRGL PAK3 PALB2 PALLD PALM2AKAP2 PAPLN PAQR5 PARD3 PARPBP PATJ PBRM1 PBX1 PBX4 PCGF3 PCM1 PCMTD1 PCSK4 PCSK6 PDE8A PDE9A PDLIM4 PDXK PEAK1 PELI3 PER3 PEX11A PEX26 PGAP1 PGAP2 PGF PGGHG PGS1 PHACTR2 PHB2 PHF3 PHKA1 PHKB PHYHD1 PIDD1 PIGA PIGG PIGH PIGN PIGQ PIGT PIK3CB PILRB PIP4K2C PKD1 PLA2G12A PLA2G6 PLAU PLD2 PLD3 PLEC PLEKHA4 PLEKHA7 PLPPR2 PLPPR4 PLXNB1 PNCK POC5 POLE2 POLK POLM POLR2J3 POLR3GL POLR3H POMT1 POMZP3 PON2 PORCN POU2F2 PPFIA1 PPIP5K1 PPIP5K2 PPP1R12A PPP2R2D PPP4R1 PPP4R3B PRDM2 PRDM5 PRELID2 PREPL PRKCD PRKX PRMT2 PRMT7 PROCA1 PROM2 PROSER3 PRPF31 PRR14 PRR4 PRRC2B PRRC2C PRUNE1 PTK2 PTPMT1 PTPN4 PUM1 PUS7L PXMP2 PXN PXYLP1 QTRT2 R3HDM2 RAB11FIP1 RAB11FIP5 RAB5IF RABGAP1L RABGGTA RABL2A RAD51 RAD51AP1 RAD51D RAD52 RAD54B RAD9A RAI14 RALGAPB RALGPS1 RAN RANBP17 RANBP3 RAP1B RAPGEF3 RASAL1 RASGEF1B RAVER2 RBFOX2 RBFOX3 RBIS RBM23 RBM25 RBM33 RBM39 RBM41 RBM6 RBMS1 RBMX RCC1 RCE1 RCOR3 RDM1 RECQL RECQL4 RELA REPIN1 RERE REV1 RFC5 RFFL RFX5 RGL3 RHBDD2 RHBDF2 RHBG RHNO1 RHOT1 RHOT2 RIC3 RIMKLB RNF123 RNF14 RNF175 RNF182 RNF212 RNF214 RNF216 RNF220 RNFT1 RNH1 RNMT RO60 ROBO1 ROBO2 ROBO3 RPAIN RPE RPF2 RPGRIP1L RPP21 RPP40 RPS15 RPS6KA4 RSPO4 RSRP1 RTCA RTRAF RUBCN RUBCNL RUNX1T1 RWDD3 SACS SAFB2 SALL3 SAMD10 SAMD4A SAT2 SAXO4 SAXO6 SCAF8 SCAMP5 SCARF2 SCMH1 SCN9A SCRIB SDHC SEC14L1 SEC14L2 SEC16A SEMA3B SEMA4B SEMA4D SEMA5B SEMA6D SENP7 SEPSECS SERF2 SERGEF SETD4 SETD5 SF1 SFMBT1 SFXN4 SGCB SGO1 SGSM2 SGSM3 SH3GL3 SH3YL1 SHKBP1 SHPRH SIDT2 SIGIRR SIMC1 SIRAL1 SIRT6 SIRT7 SLC15A4 SLC17A9 SLC25A12 SLC25A16 SLC25A19 SLC27A1 SLC2A11 SLC2A6 SLC35D4 SLC35E2B SLC37A3 SLC37A4 SLC38A10 SLC38A6 SLC39A4 SLC41A3 SLC43A3 SLC66A1 SLC66A3 SLC6A9 SLC7A10 SLC9A5 SLC9B2 SLFN13 SLTM SLU7 SMAD2 SMARCC2 SMG7 SMPDL3A SMTN SMUG1 SNAP47 SNRPN SNUPN SNX11 SNX16 SNX17 SNX25 SOD2 SORBS2 SP110 SP3 SPATA20 SPATS2L SPECC1L SPIDR SPOP SPP1 SPTAN1 SRC SREK1IP1 SRRM1 SRRM2 SRRM3 SRSF5 SSBP4 ST3GAL2 ST6GALNAC4 STAG2 STARD3 STARD4 STARD5 STAT2 STAT5A STAT6 STAU2 STIL STK36 STOX2 STPG1 STRADA STRBP STUB1 STX16 STXBP4 SUCO SUGP2 SUPT20H SVOPL SYNGAP1 SYNRG SYT14 SYVN1 TAF1C TAF2 TANGO2 TAPT1 TARBP2 TATDN3 TBC1D23 TBC1D25 TBC1D26 TBC1D31 TBC1D5 TBCEL TBCK TBL1XR1 TCEAL4 TCEAL8 TCERG1 TCF12 TCF3 TCF7 TCF7L2 TDRKH TEDC1 TEDC2 TERF2 TESC TESMIN TEX15 TEX264 TFIP11 TFR2 THAP3 THAP5 THAP8 THBS3 THOC5 THRA THTPA TIAL1 TIMM23B TLCD3A TLK2 TM2D1 TMCC1 TMEM106C TMEM116 TMEM138 TMEM143 TMEM182 TMEM231 TMEM248 TMEM259 TMEM260 TMEM263 TMEM33 TMEM41B TMEM50B TMEM52 TMEM91 TMUB2 TNC TNFRSF1A TNFRSF25 TNIK TNRC6A TOP1MT TOP3B TOP6BL TOR1AIP1 TP53BP1 TPGS2 TPM1 TPT1 TRA2A TRAF3 TRAIP TRAPPC6A TRDMT1 TRERF1 TRIM16 TRIM26 TRIM33 TRIM39 TRIM45 TRIM46 TRIM6 TRMT1 TRMT11 TRMT2B TRMU TRO TRPM4 TSEN2 TSGA10 TSLIG1 TSLIG2 TSPAN18 TSPAN9 TSPOAP1 TTC23 TTC31 TTC39A TTLL1 TTLL3 TUBD1 TUBGCP5 TUBGCP6 TUSC3 TVP23A TXNRD2 U2AF1L4 UBE2D3 UBE2I UBE2J2 UBE3A UBP1 UBXN11 UCKL1 UFD1 UGP2 ULK3 UNC5A UNKL UPF3A UPF3B UPRT UQCRC2 USHBP1 USP14 USP28 USP3 USP35 USP37 USP54 VAMP4 VASH2 VEZT VPS33B VSTM2L VTI1A VWDE WARS1 WBP1 WDHD1 WDR20 WDR27 WDR45 WDR54 WDR55 WDR73 WDR81 WDR90 WNK1 WSB1 XBP1 XIAP XPNPEP3 XRCC4 XRN1 YBEY YIPF1 YJEFN3 YPEL5 YTHDF3 YY1AP1 ZBTB21 ZBTB38 ZBTB43 ZC3H14 ZCCHC8 ZDHHC20 ZDHHC21 ZDHHC4 ZFAND4 ZFAND6 ZFR2 ZFX ZFYVE19 ZFYVE27 ZGPAT ZKSCAN5 ZMIZ2 ZMYM1 ZNF133 ZNF138 ZNF142 ZNF154 ZNF155 ZNF195 ZNF202 ZNF207 ZNF232 ZNF250 ZNF254 ZNF256 ZNF263 ZNF276 ZNF283 ZNF285 ZNF300 ZNF34 ZNF343 ZNF345 ZNF383 ZNF415 ZNF419 ZNF462 ZNF468 ZNF473 ZNF507 ZNF530 ZNF532 ZNF548 ZNF551 ZNF559-ZNF177 ZNF562 ZNF595 ZNF618 ZNF619 ZNF655 ZNF664 ZNF678 ZNF691 ZNF7 ZNF708 ZNF71 ZNF711 ZNF75A ZNF764 ZNF780A ZNF808 ZNF860 ZNF875 ZNF880 ZNG1A ZNG1B ZSCAN18 ZSCAN2 ZSCAN21 ZSCAN23 ZSCAN30 ZSCAN31 ZSWIM7 ZSWIM8

Column: 41467_2018_6448_MOESM6_ESM.xlsx-RPE-Unnamed_1
Caption: retained introns, alternative 5′ and 3′ splice sites, and mutually exclusive exons; Supplementary Data **4**  Supplementary Data 4
Genes (469): AARSD1 ABHD14B ABHD17A ABHD4 ACADM ACADVL ACP1 ACTN4 ACY1 ADA ADAM15 ADAM9 ADSS1 AFDN AK1 AKR1A1 ALDH7A1 ALDOC AMDHD2 ANAPC16 ANAPC5 ANGPTL4 ANKLE2 ANTKMT ANXA6 AP3D1 APEH APEX1 APLP1 APLP2 APTX ARF1 ARL6IP4 ARMC10 ARPC2 ARVCF ASAH1 ASPH ASPSCR1 ATF4 ATP13A2 ATP13A3 BAG6 BCKDK BECN1 BEST1 BID BIN1 BRAT1 BRD7 BSCL2 BTG3 BUD23 CA14 CANX CARS1 CCDC159 CCDC28B CCM2 CCNC CCS CD151 CD164 CD59 CDK5RAP3 CENPX CERS4 CFAP68 CFDP1 CHI3L1 CHID1 CHKB CHURC1-FNTB CIAPIN1 CIB2 CIRBP CKLF CKLF-CMTM1 CLDN19 CLK3 CNN2 CNOT3 COMTD1 COPZ1 COX7B CPSF1 CRACR2B CS CSF1R CSNK1D CTSB CYSTM1 DAB2 DALRD3 DCTN1 DDX39B DDX5 DEF8 DGLUCY DHDDS DHPS DIABLO DMKN DPM2 DTNB EDN2 EEFSEC EIF2B5 EIF4A1 EIF4B EIF4G1 EIF4G2 ELN EMC10 EMC9 EMG1 EMP3 ENO2 ENPP2 ENTR1 ETFA ETHE1 FAM204A FAM219B FAM234A FASTK FBXO7 FBXW5 FDPS FDX2 FGFR1 FHIT FIBP FLAD1 FLII FLOT2 FN1 FSTL3 FUOM FXR1 FZR1 GAK GARIN5A GDPD5 GET4 GMPPA GNAS GNB1 GOLM2 GPNMB GPR108 GPRC5C GPS1 GRHPR GRN GSN GSTM3 GTF2F1 HAAO HACL2 HAGH HAGHL HAUS7 HEXA HLA-A HLA-C HMGA1 HMGN1 HMGN3 HNRNPDL HNRNPH3 HNRNPK HNRNPL HNRNPUL1 HRAS HSD17B14 HSF4 HYI IDH3B IFI27L1 IL32 ILK INO80E INTS11 IRF3 ISOC2 ITGA7 ITGB1BP1 ITGB5 ITM2C ITPA ITPRID2 JTB KHSRP KIF22 KLC1 KRT17 LAMTOR3 LCN12 LETMD1 LGALS9 LGMN LMNA LONP2 LOXL1 LRRC23 LSM2 LSR LUC7L MACROH2A1 MAD1L1 MAF1 MAGED2 MAGIX MAN2B1 MAP3K12 MAP4 MARS1 MAT2A MAZ MBD1 MDH2 METAP2 METTL26 MFF MFRP MGAT4B MICALL2 MLST8 MMAB MORF4L2 MPI MPND MPRIP MPV17 MRNIP MRPL10 MRPL2 MRPL21 MRPL33 MRPL52 MRPL55 MRPL58 MRPL9 MSL1 MT1G MTA1 MTCL1 MTFP1 MTX1 MYL5 MYL6 N4BP2L2 NAA38 NAB2 NAGK NAP1L4 NAPA NAPRT NBAS NCK2 NDUFB5 NDUFC2 NDUFS5 NDUFV1 NDUFV3 NFATC4 NID2 NLK NLRX1 NME3 NOL3 NOSIP NPEPPS NQO1 NQO2 NRBP2 NREP NSMCE2 NSMF NT5C NTMT1 NUBP1 NUBP2 OBSL1 OCIAD1 ORMDL3 OS9 OXA1L P4HA1 PABPC4 PAM PARP6 PBX3 PCBP2 PCNP PDAP1 PDCD6 PDLIM5 PEX5 PFDN5 PFKM PHB1 PHC2 PHF14 PHPT1 PHYHD1 PIDD1 PITPNA PITPNM1 PLAAT4 PLEKHA4 PMM1 PMPCA PNKP PPIE PPOX PPP4C PPP5C PRMT5 PRR13 PRR5 PSAP PSAT1 PSMD2 PSMD4 PSME2 PSME3 PSMF1 PTBP1 PTGES2 PTGES3 PTK2B PTP4A3 QARS1 RAB1A RAB34 RAB5B RAB5IF RALY RANBP1 RAP1B RBIS RBM39 RBM8A RDH5 RELA RETREG2 REX1BD RGR RHOC RHOT2 RIDA RILP RNF10 RPAIN RPL17 RPL41 RPS2 RPS9 RTN3 SARAF SART1 SAT2 SAXO4 SCAMP3 SCARB1 SDHC SELENBP1 SEMA3B SERBP1 SERGEF SF1 SGCA SIGMAR1 SIKE1 SIVA1 SIX5 SLBP SLC12A4 SLC25A23 SLC35A2 SLC35H1 SLC39A13 SLC75A1 SLIRP SMARCB1 SMARCD3 SMIM7 SNF8 SNRNP70 SNRPN SNX17 SNX5 SPATA20 SPNS1 SRSF7 SSH3 SSRP1 ST3GAL4 STAP2 STARD10 STAT3 STRAP STX10 STX4 STYXL1 SULF1 SUN2 SUPT4H1 TBC1D2 TCEAL8 TCF25 TCF3 TDRD3 TEX264 TIAL1 TIMM17B TIMM8B TMBIM6 TMEM134 TMEM14B TMEM161A TMEM176A TMEM18 TMEM222 TMEM98 TNFRSF10B TNIP1 TOP6BL TP53I3 TPD52L1 TPGS2 TPM1 TPM2 TRAPPC3 TRAPPC6A TRPM1 TSPAN10 TSPAN4 TVP23A TXNRD2 TYMP U2AF1L4 UBL7 UFC1 UNC119 UPK3B URM1 USE1 USP10 USP5 VCP VEGFA VEGFB VPS26C VTI1B WARS1 WBP1 WDR13 WDR45 WDR46 WLS YBEY YJU2B YWHAE ZDHHC4 ZFAND5 ZGPAT

Column: 41467_2018_6448_MOESM6_ESM.xlsx-RPE-Unnamed_2
Caption: retained introns, alternative 5′ and 3′ splice sites, and mutually exclusive exons; Supplementary Data **4**  Supplementary Data 4
Genes (468): AARSD1 ABHD14B ABHD17A ABHD4 ACADM ACADVL ACP1 ACTN4 ACY1 ADA ADAM15 ADAM9 ADSS1 AFDN AK1 AKR1A1 ALDH7A1 ALDOC AMDHD2 ANAPC16 ANAPC5 ANGPTL4 ANKLE2 ANTKMT ANXA6 AP3D1 APEH APEX1 APLP1 APLP2 APTX ARF1 ARL6IP4 ARMC10 ARPC2 ARVCF ASAH1 ASPH ASPSCR1 ATF4 ATP13A2 ATP13A3 BAG6 BCKDK BECN1 BEST1 BID BIN1 BRAT1 BRD7 BSCL2 BTG3 BUD23 CA14 CANX CARS1 CCDC159 CCDC28B CCM2 CCNC CCS CD151 CD164 CD59 CDK5RAP3 CENPX CERS4 CFAP68 CFDP1 CHI3L1 CHID1 CHKB CHURC1-FNTB CIAPIN1 CIB2 CIRBP CKLF CKLF-CMTM1 CLDN19 CLK3 CNN2 CNOT3 COMTD1 COPZ1 COX7B CPSF1 CRACR2B CS CSF1R CSNK1D CTSB CYSTM1 DAB2 DALRD3 DCTN1 DDX39B DDX5 DEF8 DGLUCY DHDDS DHPS DIABLO DMKN DPM2 DTNB EDN2 EEFSEC EIF2B5 EIF4A1 EIF4B EIF4G1 EIF4G2 ELN EMC10 EMC9 EMG1 EMP3 ENO2 ENPP2 ENTR1 ETFA ETHE1 FAM204A FAM219B FAM234A FASTK FBXO7 FBXW5 FDPS FDX2 FGFR1 FHIT FIBP FLAD1 FLII FLOT2 FN1 FSTL3 FUOM FXR1 FZR1 GAK GARIN5A GDPD5 GET4 GMPPA GNAS GNB1 GOLM2 GPNMB GPR108 GPRC5C GPS1 GRHPR GRN GSN GSTM3 GTF2F1 HAAO HACL2 HAGH HAGHL HAUS7 HEXA HLA-A HLA-C HMGA1 HMGN1 HMGN3 HNRNPDL HNRNPH3 HNRNPK HNRNPL HNRNPUL1 HRAS HSD17B14 HSF4 HYI IDH3B IFI27L1 IL32 ILK INO80E INTS11 IRF3 ISOC2 ITGA7 ITGB1BP1 ITGB5 ITM2C ITPA ITPRID2 JTB KHSRP KIF22 KLC1 KRT17 LAMTOR3 LCN12 LETMD1 LGALS9 LGMN LMNA LONP2 LOXL1 LRRC23 LSM2 LSR LUC7L MACROH2A1 MAD1L1 MAF1 MAGED2 MAGIX MAN2B1 MAP3K12 MAP4 MAT2A MAZ MBD1 MDH2 METAP2 METTL26 MFF MFRP MGAT4B MICALL2 MLST8 MMAB MORF4L2 MPI MPND MPRIP MPV17 MRNIP MRPL10 MRPL2 MRPL21 MRPL33 MRPL52 MRPL55 MRPL58 MRPL9 MSL1 MT1G MTA1 MTCL1 MTFP1 MTX1 MYL5 MYL6 N4BP2L2 NAA38 NAB2 NAGK NAP1L4 NAPA NAPRT NBAS NCK2 NDUFB5 NDUFC2 NDUFS5 NDUFV1 NDUFV3 NFATC4 NID2 NLK NLRX1 NME3 NOL3 NOSIP NPEPPS NQO1 NQO2 NRBP2 NREP NSMCE2 NSMF NT5C NTMT1 NUBP1 NUBP2 OBSL1 OCIAD1 ORMDL3 OS9 OXA1L P4HA1 PABPC4 PAM PARP6 PBX3 PCBP2 PCNP PDAP1 PDCD6 PDLIM5 PEX5 PFDN5 PFKM PHB1 PHC2 PHF14 PHPT1 PHYHD1 PIDD1 PITPNA PITPNM1 PLAAT4 PLEKHA4 PMM1 PMPCA PNKP PPIE PPOX PPP4C PPP5C PRMT5 PRR13 PRR5 PSAP PSAT1 PSMD2 PSMD4 PSME2 PSME3 PSMF1 PTBP1 PTGES2 PTGES3 PTK2B PTP4A3 RAB1A RAB34 RAB5B RAB5IF RALY RANBP1 RAP1B RBIS RBM39 RBM8A RDH5 RELA RETREG2 REX1BD RGR RHOC RHOT2 RIDA RILP RNF10 RPAIN RPL17 RPL41 RPS2 RPS9 RTN3 SARAF SART1 SAT2 SAXO4 SCAMP3 SCARB1 SDHC SELENBP1 SEMA3B SERBP1 SERGEF SF1 SGCA SIGMAR1 SIKE1 SIVA1 SIX5 SLBP SLC12A4 SLC25A23 SLC35A2 SLC35H1 SLC39A13 SLC75A1 SLIRP SMARCB1 SMARCD3 SMIM7 SNF8 SNRNP70 SNRPN SNX17 SNX5 SOD2 SPATA20 SPNS1 SRSF7 SSH3 SSRP1 ST3GAL4 STAP2 STARD10 STAT3 STRAP STX10 STX4 STYXL1 SULF1 SUN2 SUPT4H1 TBC1D2 TCEAL8 TCF25 TCF3 TDRD3 TEX264 TIAL1 TIMM17B TIMM8B TMBIM6 TMEM134 TMEM14B TMEM161A TMEM176A TMEM18 TMEM222 TMEM98 TNFRSF10B TNIP1 TOP6BL TP53I3 TPD52L1 TPGS2 TPM1 TPM2 TRAPPC3 TRAPPC6A TRPM1 TSPAN10 TSPAN4 TVP23A TXNRD2 TYMP U2AF1L4 UBL7 UFC1 UNC119 UPK3B URM1 USE1 USP10 USP5 VCP VEGFA VEGFB VPS26C VTI1B WARS1 WBP1 WDR13 WDR45 WDR46 WLS YBEY YJU2B YWHAE ZDHHC4 ZFAND5 ZGPAT
